Gene lists read by software from the paper's tables and supplementary files (Rummagene). Names were converted to human gene symbols, whatever the organism studied; row order is not kept.

Genes (26): ADAR, ADARB1, ADARB2, CFI, CLP1, CPSF1, CPSF2, CPSF3, CPSF4, CSTF1, CSTF2, CSTF3, METTL14, METTL3, NUDT21, PABPN1, PCF11, RBM15, RBM15B, TRMT10C, TRMT6, TRMT61A, TRMT61B, VIRMA, WTAP, ZC3H13
Column: 12943_2021_1322_MOESM2_ESM.xlsx-Supplementary_Table_1-Unnamed_1
Caption: Based on the published data, a total of 26 RNA modification “writers” (Table **S1**)  Additional file 2 Supplementary Table 1. Summary of RNA Modification Writers. The annotation of 26 RNA modification “writers” based on the published data. Supplementary Table 2. Clinical information of CRC cohorts from GEO/TCGA. The accession number, platform of microarray, the number of tumor and normal samples, clinical characteristics (stage, gender), citation of CRC cohort. Supplementary Table 3. Samples clustering in eight GEO-CRC cohorts. The detailed information of eight GEO-CRC Cohorts with different group methods, including clustering, CMS subtypes, and WM_Score. Supplementary Table 4. Group information of samples in TCGA-COAD/READ cohorts. The WM_Score and the classification of WM_Score types and CMS subtypes in TCGA-COAD/READ cohorts. Supplementary Table 5. Enrichment score of KEGG pathways in eight GEO-CRC cohorts. The table shows enrichment score of KEGG pathways performed by Gene Set Variation Analysis (GSVA) in eight GEO-CRC cohorts. Supplementary Table 6. TME infiltration characteristics of samples in eight GEO-CRC cohorts. Table detailly lists the infiltration of 22 immune types of each sample which performed by CIBERSORT method in eight GEO-CRC cohorts. Supplementary Table 7. Difference of TME infiltration characteristics between Cluster_1 and Cluster_2 in Eight GEO-CRC Cohorts. The difference of TME infiltration characteristics between Cluster_1 and Cluster_2 in eight GEO-CRC cohorts. Supplementary Table 8. Difference of TME infiltration characteristics between WM_Score-high and WM_Score-low in eight GEO-CRC cohorts. The difference of TME infiltration characteristics between WM_Score-high and WM_Score-low in eight GEO-CRC cohorts. Supplementary Table 9. The correlation of writers and TME infiltration Characteristics. The Spearman correlation of gene expression of 26 writers and the infiltration of 22 immune cells in eight GEO-CRC cohorts. Supplementary Table 10. Differentially expressed genes between Cluster_1 and Cluters_2 associated with survival. The association of hypoxia status differentially expressed genes between Cluster_1 and Cluters_2, with patient overall survival times based on both univariate multivariate Cox proportional hazards models. Supplementary Table 11. Difference of miRNAs and miRNAs-DEGs target pathways between WM_Score-high and WM_Score-low in TCGA COAD/READ cohorts. The differentially expressed miRNA between WM_Score-high and WM_Score-low groups, and miRNA targeted mRNAs and mRNA enriched pathways. Supplementary Table 12. Difference of PDUI between WM_Score-high and WM_Score-low in TCGA COAD/READ cohorts. To compare PDUI between WM_Score-high and -low groups in TCGA COAD/READ cohorts, we used the t test and used Benjamini and Hochberg adjustment for FDR and considered an FDR < 0.05 and PDUI difference > 0.1 as statistical significance. Supplementary Table 13. The Univariate Cox regression analysis of PDUI and overall s [...]

Genes (434): ABCB10, ABCC4, ABCD3, ABHD11, ACE2, ACTA2, AFG2A, AGO2, AHCY, AHNAK, AIRIM, ALDH5A1, ALKBH8, ALYREF, AOC3, AP1S1, ARHGAP11A, ARID3A, ASB9, ASCL2, ASF1B, ASPM, ATIC, AUNIP, AURKA, AURKB, BID, BIRC5, BLM, BORA, BRCA1, BRIX1, BUB1, BUB1B, C14orf132, C17orf75, C1QBP, C2CD4A, C4orf46, C5orf24, C5orf34, C7, C8orf33, CA7, CBFB, CCDC59, CCL20, CCNA2, CCNB1IP1, CCNB2, CCNE1, CCNJ, CCT2, CCT6A, CDC20, CDC23, CDC25A, CDC25C, CDC45, CDC6, CDCA3, CDCA5, CDCA7, CDCA7L, CDCA8, CDK1, CDK2, CDK4, CDKN3, CDT1, CENPA, CENPK, CENPL, CENPN, CENPU, CENPW, CEP55, CEP57, CEP83, CFAP263, CHAC2, CHD7, CHEK1, CHEK2, CHRNA3, CIAPIN1, CILP, CKMT2, CKS2, CMSS1, CMTM8, CNOT9, COLEC12, COPG2, CPOX, CPSF3, CRYAB, CSE1L, CSTF1, CSTF3, CTPS1, CXCL1, CXCL10, CXCL11, CXCL3, CYP4X1, DBF4, DCK, DCLRE1A, DDC, DDIAS, DDX20, DENR, DEPDC1, DEPDC1B, DFFB, DHCR7, DHFR, DLGAP5, DNAAF5, DNMT1, DNPH1, DPCD, DSN1, DTL, DUS4L, DUSP1, DUT, E2F7, E2F8, EBPL, ECRG4, ENC1, ERCC6L, EXO1, EXOSC2, EXOSC4, EXOSC5, EXOSC7, EZH2, F13A1, FABP4, FANCF, FANCI, FASTKD3, FBXO5, FEN1, FIGNL1, FIRRM, FOXM1, FUT4, FXN, GAS2, GATC, GEMIN4, GEMIN5, GEMIN6, GGCT, GGH, GINS1, GINS3, GIPC2, GLCE, GLMN, GMCL1, GPC4, GPN3, GPSM2, GRPEL2, H2AZ1, HAT1, HAUS1, HELLS, HEPACAM2, HES6, HJURP, HMGB2, HMGB3, HMMR, HPDL, HSPA14, IL17RB, ILF3, INTS2, ITLN1, KBTBD6, KCNE3, KIAA1549, KICS2, KIF11, KIF15, KIF18B, KIF20A, KIF2C, KIF4A, KIN, KPNA2, LBR, LGR5, LMBR1, LSM4, LSM5, LYRM4, LYVE1, LZTFL1, MAPKAPK5, MARS2, MCM10, MCM2, MCM3, MCM4, MCM6, MCM8, MEST, METTL26, METTL8, MGME1, MMP12, MMP3, MND1, MOCS3, MRPL39, MRPL58, MRPS17, MRPS23, MSH2, MTAP, MTFMT, MTFR2, MTHFD1, MYBL2, MYC, NAA25, NAE1, NAF1, NAP1L1, NARS2, NCAPD3, NCAPG2, NDC1, NDC80, NEK2, NELFCD, NFE2L3, NFS1, NIP7, NIT2, NME1, NOC3L, NOL11, NOM1, NOP16, NPM3, NUF2, NUP107, NUP155, NUP205, NUP35, NUP37, NUP85, NUSAP1, NXT1, NXT2, ODC1, OIP5, ORC1, ORC5, PAFAH1B3, PAK1IP1, PALB2, PAXIP1, PBK, PCNA, PDCD2, PDCD2L, PDE12, PDIK1L, PDSS1, PDZD8, PEG3, PEX7, PHB1, PIGU, PIGW, PIMREG, PKP4, PLA2G2A, PLAGL2, PLK1, PLK4, PLN, POLA1, POLE2, POLE3, POLR1C, POLR1G, POLR2D, POLR3K, POP1, PPM1H, PRELP, PRIM2, PROCR, PRPS2, PRTFDC1, PSMA3, PSMA7, PSME3, PSMG1, PSPH, PSRC1, PSTK, PTCD2, PTCD3, PTPMT1, PTRH2, PUS7, PXYLP1, QRSL1, RACGAP1, RAD1, RAD18, RAD51AP1, RAD54B, RAE1, RAN, RAPGEF6, RBM12, RBM12B, RBM14, RBM28, RFC2, RFC3, RFC4, RFWD3, RIOK1, RLIG1, RMI1, RNASEH2A, RNF43, RPP30, RPP40, RRM2, RRP15, RTN4IP1, RUVBL1, RXYLT1, SACK1D, SCG2, SFRP2, SGO2, SHMT2, SINHCAF, SKA1, SKA3, SLC25A15, SLC25A17, SLC25A32, SLC25A33, SLC29A1, SLC60A1, SLIT2, SNRNP40, SNRPB, SNRPD1, SORD, SPAG1, SPAG5, SPARCL1, SPC25, SPON1, SRD5A1, SRSF3, SSB, SSRP1, SSX2IP, STAMBPL1, STIL, SUV39H2, TASP1, TCAIM, TDP1, THEM6, TIFA, TIGD2, TIMM8A, TIPIN, TK1, TKT, TLCD1, TMEM38B, TMPO, TMT1A, TOMM34, TOP2A, TOPBP1, TPRKB, TPX2, TRIP13, TRMT10C, TRMT61B, TRUB1, TTI1, TTK, TUBG1, TXNDC16, UBE2C, UBE2S, UMPS, UNG, URB2, USP1, USP46, UTP18, UTP4, VRK1, WDR12, WDR36, WDR43, WDR5, WDR77, YEATS4, ZBED4, ZC3H8, ZCCHC9, ZFP69B, ZNF180, ZNF367, ZNF468, ZNF473, ZNF670, ZNHIT3, ZNRF3, ZWILCH
Column: 12943_2021_1322_MOESM2_ESM.xlsx-Supplementary_Table_10-Supplementary_Table_10_Differentially_expressed_genes_between_Cluster_1_and_Cluters_2_associated_with_survival; 12943_2021_1322_MOESM2_ESM.xlsx-Supplementary_Table_10-Unnamed_5

Genes (167): ACACA, ACTB, AGRN, AIFM1, ATF4, ATP6V1C1, ATP6V1G1, ATP6V1H, BCL6, BIRC5, BMP7, CASP3, CAT, CAV1, CAV2, CCL2, CCNB1, CCNE1, CD47, CDC25A, CDC25C, CDC6, CDK2, CDK4, CDKN1A, CDKN1B, CDKN2A, CHEK2, COL4A2, COL9A2, CPT1A, CREB3L1, CSF1, CSF1R, CTNNB1, CTSB, CTSZ, CYCS, DDIT4, DDX5, DUSP1, DUSP5, DVL3, E2F1, E2F2, E2F3, EEF2, EFNA1, EFNA3, EIF2S1, ELAVL1, ELK1, EREG, ESPL1, F2R, FLNA, FLNB, FN1, FOS, FPR1, GABARAPL1, GNAI2, GNB2, GNG12, GNG5, HSP90AB1, HSP90B1, HSPA8, HSPG2, ICAM1, ID2, INHBA, IRAK1, ITCH, ITGA3, ITGB4, ITGB5, JUNB, LAMB3, LAMC1, LAMTOR1, LMNB1, LMNB2, LPAR2, MAP2K1, MAPK1, MAPK13, MAPK14, MET, MKNK2, MMP2, MOB1A, MSN, MYB, MYC, NBL1, NRAS, ORC2, ORC6, OSMR, PAK1, PAK2, PARD6B, PARP1, PARP2, PDGFB, PFKL, PFKP, PFN2, PGAM5, PKMYT1, PKN2, PLAUR, PLK1, PPARG, PPP1CC, PPP2R1A, PPP2R2A, PPP5C, PRKAA1, PRKAG1, PRKCI, PRKD2, PRKDC, PTPN11, RAB10, RAB14, RAB2A, RAC1, RAD21, RB1, RBL1, RHEB, RHOA, ROCK2, RPS6KA3, RRAS2, S1PR1, SCD, SGK1, SIPA1L3, SKP1, SKP2, SLC7A5, SLC9A1, SMAD5, SMC1A, SMC3, SOCS3, SREBF1, STAG2, STK4, TCF7L2, TEAD3, TGFB1, THBS1, THBS4, TLN1, TTI1, TUBA1B, ULK1, WEE1, YWHAB, YWHAE, YWHAH, YWHAQ, YWHAZ
Column: 12943_2021_1322_MOESM2_ESM.xlsx-Supplementary_Table_11-Unnamed_2

Genes (695): ABCB10, ABCG1, ABHD12, ABHD17B, ABHD4, ABHD6, ABO, ABTB1, ACE, ACE2, ACKR3, ACOT11, ACP6, ACTR5, ACVRL1, ADNP, AGAP1, AGBL5, AGPAT5, AGT, AIFM3, AIRIM, AK4, AKAP13, AKNA, ALDH3B1, ALDH4A1, ALOX5AP, AMDHD2, ANAPC10, ANGPTL2, ANKRD28, ANKS4B, ANPEP, ANTXR2, APOBR, APOD, APOO, AREL1, ARHGAP4, ARHGEF2, ARL14EP, ARSD, ASCC1, ASCL2, ATAD2, ATF5, ATPSCKMT, ATR, B4GALNT3, BCAM, BCAP29, BCAS1, BCL9L, BLVRA, BMP1, BNIP1, BORA, BRI3BP, BTF3L4, BTN3A1, BUB1, BUB1B, C17orf58, C17orf75, C1QTNF1, C1RL, C1orf52, C3orf38, C4A, C4B, C9orf40, CACNB3, CAMK2D, CAMTA2, CAVIN3, CBLB, CBLL1, CBR4, CCDC14, CCDC34, CCDC80, CCDC85C, CCL21, CCNH, CD34, CD4, CDCA4, CDCA5, CDCA7L, CDH11, CDS1, CENPA, CENPH, CENPM, CENPU, CEP43, CEP55, CEP57, CETN3, CFAP410, CFAP97, CFD, CFH, CHCHD6, CHEK1, CHEK2, CHI3L1, CHORDC1, CHTF18, CIBAR1, CLCC1, CLCN2, CLP1, CLPB, CLSTN3, CLU, CMTM3, CNN1, COA7, COIL, COL16A1, COL6A2, COQ2, COQ3, COQ7, COX19, CP, CPNE7, CPPED1, CPQ, CPSF2, CREBBP, CREBZF, CRIPTO, CRYAB, CSF1R, CSTF2, CTDP1, CTNNAL1, CTPS1, CTSF, CTSV, CWF19L1, CXCL2, CXCR4, CYGB, CYP2B6, CYP2R1, CYP3A5, DBF4, DCAF10, DCAF5, DCUN1D1, DDX51, DDX55, DEPDC1B, DEPP1, DGKA, DGKQ, DHFR, DHX34, DIP2B, DIS3L, DLGAP5, DMTF1, DMWD, DNAAF2, DNAJC4, DONSON, DPYSL2, DPYSL3, DTWD1, DUSP14, DUSP2, DYRK2, E2F1, E2F5, EDC3, EEF1AKMT2, EHD2, ELOVL6, ELP4, EMILIN2, ENO2, ENOSF1, EPB41L5, ESAM, ESF1, ESPL1, ETNK1, ETS1, ETV6, EVA1B, EVL, FAABTP, FAH, FAIM, FAM114A1, FAM120B, FAM133B, FAM20C, FANCD2, FANCF, FANCG, FANCI, FARS2, FBLN1, FBLN2, FBXO28, FBXO32, FBXO9, FBXW9, FCGR2A, FERMT3, FGFR1OP2, FHIP2B, FHL3, FKBP5, FOXP1, FSAF1, FXN, FYN, FZD6, GABARAPL1, GADD45B, GAL, GALNT10, GATB, GATC, GCDH, GCLM, GEMIN5, GFM2, GGT5, GIPC2, GLCE, GLYCTK, GMCL1, GMFB, GMIP, GNG4, GOLGA3, GOLT1A, GON7, GPALPP1, GPC1, GPR137B, GPSM3, GPX3, GREM1, GRK5, GTF2H3, GTPBP10, GTPBP3, GTSE1, GUF1, GYPC, H2AX, HAAO, HACD2, HBEGF, HCLS1, HDAC8, HEATR3, HID1, HIF1AN, HIKESHI, HINFP, HIPK1, HJURP, HMMR, HNF4G, HOXB6, HPF1, HSPA1A, HTRA3, HUS1, ICE2, IDS, IFT74, IL17RB, IL20RA, INCENP, INIP, INPP5K, INSR, INTS7, IPO11, IPO13, IQSEC1, IREB2, IRF7, ISG20, ISLR, ITGB3BP, ITPKC, JMJD4, KANK2, KCNK1, KCTD20, KDM6A, KDM6B, KIAA1143, KIF11, KIF13B, KIF20A, KIF23, KIF2A, KIF2C, KIF4A, KLF2, KLK10, KNSTRN, KRT23, LACTB2, LARP1B, LARP4, LARS2, LEMD3, LHPP, LIMS2, LMAN1, LMBR1L, LMCD1, LNX2, LOXL1, LPAR5, LRIF1, LRP4, LRRC45, LRRCC1, LSP1, LST1, LY6G6D, LYRM2, LZTFL1, MACIR, MAFF, MAGOHB, MAN2B2, MAP3K20, MAP3K6, MAPK7, MAPK9, MATN2, MBOAT2, MCEE, MDFI, MDN1, MEF2D, MELK, METRN, METTL2B, MFN1, MINDY1, MIS18A, MITD1, MKLN1, MLPH, MMGT1, MOB3A, MON1A, MPP1, MPPE1, MPZL2, MRC2, MRM3, MRS2, MSLN, MSRA, MTERF3, MTFMT, MTMR3, MTPAP, MTRR, MUC4, MYH11, MYO5C, NAA35, NACA2, NADK2, NBN, NBPF10, NCAPH, NCEH1, NCOA3, NCS1, NDC1, NDUFAF1, NECTIN2, NEDD1, NEK2, NFYA, NGDN, NLN, NMB, NMRK1, NOTCH2, NR2C1, NSL1, NTAQ1, NUDCD1, NUF2, NUP35, NUP43, NUP58, OCEL1, OGFOD2, OGG1, OPLAH, ORAI3, ORC3, ORC6, OSBPL5, OSBPL7, OXNAD1, OXSM, P3H3, PADI2, PALD1, PAN2, PANK1, PANK3, PARG, PAXIP1, PBK, PCBP4, PCDHGB3, PCDHGB7, PDCD2, PDE12, PDLIM3, PDS5A, PEX1, PEX16, PEX7, PFKFB3, PGAP4, PGM3, PHF14, PHGDH, PHLDA3, PHLDB1, PHOSPHO2-KLHL23, PIP5K1C, PIR, PJA1, PKD1, PKDCC, PKN2, PLA2G10, PLAGL2, PLAUR, PLD2, PLEKHG3, PLEKHG4, PLEKHM1, PLEKHO1, PLK3, PLXNA2, PM20D2, PMS2, PNPLA4, POC1A, POGLUT3, POLA2, POLR1B, POM121, POT1, PPARD, PPFIA3, PPP1R14C, PPP2R1B, PPP2R5B, PPP2R5E, PPP3CA, PPP3CB, PRELID2, PRKAR2A, PRKCI, PRMT3, PRSS22, PSAT1, PSPH, PSRC1, PTPRH, PTPRN2, PTPRO, PUS7, PVR, PXDN, PXMP4, PYCR3, R3HDM1, R3HDML, RAB34, RAB3IP, RAD1, RAD51, RAD51AP1, RAD51C, RAD54L, RAP1GAP, RAPGEF2, RARA, RARRES1, RASA4, RAVER2, RBBP8, RBM15, RBM28, RCHY1, RECQL4, RELCH, REV1, RFC3, RGMB, RGS2, RHOU, RILP, RILPL2, RINT1, RIOK2, RMDN1, RNF138, RNFT1, ROGDI, RPAP3, RPP14, RPRD1A, RPRD1B, RRAS2, RREB1, RRP15, RSRC1, RUNX1, SACK1E, SACK1F, SAMHD1, SATB2, SBNO1, SBNO2, SCML1, SDHAF4, SDSL, SECTM1, SEMA3F, SERPINB5, SETD6, SFRP2, SGK2, SHQ1, SIDT2, SIRT5, SIX5, SKA3, SKP2, SLC15A3, SLC19A1, SLC25A15, SLC25A17, SLC25A29, SLC26A3, SLC43A1, SLC7A6, SMARCAD1, SMC2, SMC5, SMCHD1, SMG6, SMG8, SMPD1, SNAPC2, SNX33, SOS2, SOX13, SPAG1, SPAG16, SPAG5, SPDEF, SPI1, SPRYD4, SPSB1, SSX2IP, ST3GAL4, ST6GALNAC6, STAG1, STAT5A, STK10, STK26, STRADA, STRADB, STXBP6, SUSD6, SUZ12, TAF13, TAF4, TASOR2, TBC1D2, TBC1D4, TBXAS1, TCF19, TCN2, TDP1, TDRD3, TEX30, TFB1M, TFDP2, TFEB, TGFB1, TGFB1I1, TGIF2, THAP12, THBS2, TICAM1, TIGAR, TIMM21, TIMM8A, TLDC2, TMCO4, TMEM102, TMEM160, TMEM177, TMEM263, TMEM267, TMEM38B, TMEM68, TMT1A, TNFAIP2, TNFSF12, TNS2, TONSL, TOPBP1, TOR4A, TPSAB1, TPSB2, TREX1, TRIM65, TRIP13, TRIT1, TRMT10C, TRMT11, TRMT2B, TRMT6, TRMU, TRNT1, TRUB1, TSPAN4, TTC27, TTC7A, TTF2, TTK, TUBB2B, TUBB6, UBA5, UBA6, UBA7, UBE2W, UBR7, UBXN2A, UHRF1, ULK1, UPF3B, USP38, UTP20, UTP25, VIRMA, VMA21, VPS18, VPS35L, VPS50, VRK1, VSIR, VSNL1, VWA5A, WARS2, WBP1L, WDR3, WDR4, WDR81, XRCC3, YBX2, ZBTB17, ZBTB35, ZC3H8, ZCCHC7, ZER1, ZFP64, ZMIZ1, ZNF195, ZNF639, ZW10, ZZEF1, ZZZ3
Column: 12943_2021_1322_MOESM2_ESM.xlsx-Supplementary_Table_13-Supplementary_Table_13_The_Univariate_Cox_regression_analysis_of_PDUI_and_overall_survival_in_TCGA_COAD_READ_cohorts

Genes (903): AAK1, ABHD11, ABHD2, ACBD4, ACBD7, ACOX1, ACTG1, ACVRL1, ADAM19, ADAT1, AFMID, AGMAT, AGTRAP, AHR, AJUBA, AKAP12, AKIP1, AKR1A1, ALDH16A1, ALDH6A1, ALG1, ALKBH4, AMBRA1, ANAPC16, ANKRD10, ANKRD40CL, ANKRD52, ANXA4, AP1S3, AP2A1, AP5B1, AP5S1, APAF1, APOBEC3C, APOL1, APOL6, APOOL, APPL1, ARF3, ARHGAP11A, ARHGAP26, ARID3B, ARL16, ARL6IP4, ARMC10, ARSB, ARSD, ARSK, ARSL, ATG10, ATG14, ATM, ATP8B2, ATXN3, AZIN1, B3GNT3, BCKDHB, BCL2L15, BDH1, BFAR, BICDL2, BKGD, BLCAP, BORCS7, BORCS8, BPHL, BPNT1, BPNT2, BRCA2, BTN3A2, BUD23, C11orf58, C15orf40, C1GALT1, C1RL, C22orf39, C2CD4A, C2orf68, C6orf132, C9orf78, C9orf85, CA13, CACUL1, CADPS, CALCOCO2, CALU, CASP10, CASP6, CASP8, CBFA2T2, CBX4, CBX5, CC2D1B, CCDC120, CCDC125, CCDC97, CCL28, CCM2, CCNI, CCNYL1, CD24, CD82, CD99L2, CDC27, CDC6, CDHR4, CENPH, CENPL, CENPN, CEP104, CFDP1, CFLAR, CHD3, CHEK1, CHID1, CHKA, CHMP4C, CHRAC1, CHST5, CHST6, CIAO1, CIITA, CILK1, CLCC1, CLN8, CMBL, CMC2, CMSS1, CNDP2, COA8, COG3, COG7, COPA, COPS2, COQ10B, COX15, COX18, CPM, CPT1A, CRCP, CRK, CRLF3, CRTAP, CSAD, CTSB, CTSS, CWF19L1, CXorf38, CYB561, CYB5B, CYB5D2, CYCS, CYP20A1, DAPK2, DCAF10, DCAF11, DCAF16, DCLRE1C, DDOST, DDX19A, DDX55, DDX6, DEGS1, DENND1A, DENND6A, DENR, DESI1, DFFA, DHFR, DHODH, DHTKD1, DIS3L, DLGAP1, DMC1, DNAJB6, DNAJC22, DNAJC24, DNAJC3, DNAL1, DNM1L, DNMT1, DOCK7, DOP1B, DPH1, DPY19L4, DRAM1, DTD2, DTWD2, DTX3L, DUSP18, DUSP19, EEF1A1, EEF1AKMT2, EEF1D, EEF2K, EGFR, EHD4, EID2B, EIF2S1, EIF2S3, EIF3I, EIF4EBP2, ELAPOR1, ELF3, ELMOD1, EMP2, ENAH, ENTPD4, ERAL1, ERAP1, ERAP2, ERGIC3, ERO1A, ETFBKMT, ETS2, EVI5, EXD1, EXOSC2, F11R, F2R, FAABTP, FADS1, FAHD1, FAM120AOS, FAM177A1, FAM20B, FANCD2, FASTK, FBXO27, FBXW2, FBXW8, FCER2, FCF1, FCGRT, FHDC1, FKBP9, FLCN, FLNB, FOXK1, FOXP4, FOXRED2, FRMD8, FTO, FUT2, GALM, GALNT10, GANAB, GAS7, GATD1, GBP4, GDE1, GFOD2, GFPT1, GGA2, GGCX, GGPS1, GGTLC2, GINS1, GINS4, GIPC1, GJC1, GK5, GLG1, GLS, GLTP, GM2A, GNB4, GNE, GNG4, GNL3L, GNPNAT1, GOLGA3, GOLM2, GPALPP1, GRB2, GRK3, GRSF1, GRWD1, GSR, GSTCD, GTF2F1, GTF2H2, GTF2H2C, GTF2IRD1, GTPBP10, GTPBP3, GUF1, H2AC6, H2AZ2, H6PD, HAPSTR1, HARS1, HAUS2, HAUS3, HDLBP, HEATR3, HEATR5A, HERC4, HERPUD2, HIGD1A, HILPDA, HLA-DOA, HLA-E, HOGA1, HOOK3, HP1BP3, HS1BP3, HSCB, HSH2D, HSPA4L, HUNK, HYCC2, IBA57, ICMT, IDS, IFI30, IFI6, IFNAR1, IFNAR2, IGF2BP3, IGFBP3, IL11, IL17RA, IL17RD, ILDR1, INIP, INPP5B, INTS11, INTS7, IQANK1, IRAK1, IRAK4, IRGQ, ISG20L2, ITGA2, ITPRIPL2, IVD, IYD, JAK3, JMJD1C, JMJD6, KCNE3, KIAA0930, KIAA1143, KIF1B, KIF3A, KIF3B, KLHL8, KNL1, KRABD4, KRIT1, L2HGDH, LAMP2, LARS1, LCLAT1, LDHA, LIAS, LIMD1, LIPT1, LLGL1, LLPH, LMAN1, LMAN2, LNPK, LNX2, LONP2, LRCH3, LRRC47, LRRC57, LRRFIP1, LRRN4CL, LSM11, LY75, LYRM2, LYRM7, LYZ, MACC1, MACF1, MAGT1, MAN1A1, MANBAL, MANEAL, MANSC1, MAP7D3, MAVS, MCCC2, MCM4, MCPH1, MCRIP1, MCTS1, MCUR1, MDM2, MDM4, MED18, MED28, MED29, MEFV, MEGF8, MELTF, METTL16, METTL21A, METTL2A, METTL2B, METTL6, METTL8, MFSD11, MGAT4A, MGLL, MIGA1, MISO1, MLEC, MLXIPL, MMACHC, MOAP1, MPHOSPH8, MPPED2, MPST, MPV17L, MREG, MRI1, MRM2, MRO, MRPL30, MRPL52, MRPS10, MRPS16, MRPS27, MRTO4, MTDH, MTMR12, MUC20, MVP, MXRA7, MYLK3, MYO1C, MYO6, NAA40, NAAA, NABP2, NAIP, NBPF1, NBPF15, NBPF9, NCBP1, NCBP3, NCR3LG1, NCSTN, NDRG3, NDUFC2, NDUFS2, NDUFV3, NEMF, NFAT5, NFATC2IP, NHEJ1, NICN1, NMNAT1, NOCT, NOL9, NOM1, NPLOC4, NSRP1, NSUN4, NT5C2, NT5DC1, NUBPL, NUDT4B, NUMA1, NUP43, NUP58, NXN, NXPE3, OPA3, OPTN, ORAI2, ORC6, OSBPL2, OSGEPL1, OTUD7B, P3H4, PACS2, PAICS, PAQR5, PARD6G, PATJ, PATZ1, PBLD, PCBD2, PCDHB9, PCLAF, PDCD7, PDCL, PDE6A, PDP2, PDPR, PDZD2, PECAM1, PECR, PEX13, PEX2, PEX26, PFAS, PFDN5, PGAM5, PGM2L1, PGPEP1, PHACTR4, PHAX, PHC3, PHF6, PHYHD1, PIEZO1, PIGO, PIGW, PIGX, PIK3C2B, PILRA, PIN4, PJA2, PKNOX1, PLA2G12A, PLCXD1, PLEKHA2, PLEKHA5, PLEKHH1, PLIN3, PLPP5, PML, PMS2, PNMA2, PNO1, PNPO, POFUT1, POGLUT3, POLA2, POLH, POLR1B, POLR1E, POLR2D, POLR2E, POLR2J3, POMGNT1, POPDC1, PPFIBP1, PPIA, PPIL3, PPIL6, PPM1K, PPP1R12B, PPP1R13L, PPP1R1B, PRKAA1, PRKCI, PROM2, PROSER3, PRPF4, PRR11, PRRC2B, PRRG4, PRXL2A, PSKH1, PSMB2, PSMD5, PSPH, PSTPIP2, PTAFR, PTGR2, PTK6, PUM2, PURB, PVR, PXMP4, QNG1, QPCTL, QRSL1, RAB11FIP1, RAB11FIP4, RAB2B, RABGAP1, RAD1, RAD23B, RALGAPA2, RASA4, RBBP4, RBBP9, RBFA, RBM3, RBM48, RBM8A, RBSN, RCL1, RFC2, RFLNB, RFWD3, RHNO1, RIC8B, RICTOR, RIGI, RINL, RIOK3, RMND1, RNF125, RNF141, RNF144A, RNF207, RNF216, RP2, RPL14, RPL15, RPL27A, RPL28, RPL37, RPL7L1, RPP14, RPS27L, RPS3A, RRM2, RSL1D1, RSPH14, RSU1, RUBCN, RUNDC1, S100P, S100PBP, S1PR3, SACK1D, SAMD5, SAMHD1, SANBR, SART3, SC5D, SCAF11, SCAI, SCAMP4, SCARB2, SCLT1, SDC3, SDE2, SEC14L4, SEC16A, SERBP1, SERINC1, SF3B3, SFXN1, SFXN2, SGCB, SGTB, SH3BP2, SH3RF2, SHPK, SIKE1, SIN3A, SIN3B, SINHCAF, SIRAL2, SKA1, SLC11A2, SLC12A6, SLC12A8, SLC12A9, SLC16A1, SLC17A5, SLC19A3, SLC25A15, SLC25A23, SLC25A32, SLC25A43, SLC26A2, SLC27A1, SLC30A5, SLC31A1, SLC35A3, SLC35B1, SLC35D4, SLC35E1, SLC35E2B, SLC35E3, SLC35E4, SLC35F2, SLC35F6, SLC3A2, SLC46A3, SLC4A8, SLC66A1, SLC68A1, SLU7, SMC5, SMIM11, SMIM14, SMYD4, SNAP23, SNAP29, SNAPC3, SNRNP35, SNTB2, SNX1, SNX29, SOD2, SON, SOX4, SPAG9, SPAST, SPATS2, SPCS3, SPECC1, SPG21, SPICE1, SPIRE2, SPN, SPRYD3, SPRYD7, SPTLC1, SRFBP1, SRP9, SSH1, SSH2, SSR1, SSR3, SSR4, ST3GAL2, STARD9, STAT2, STEEP1, STK35, STK4, STRIP2, STX16, STX2, SURF4, SWAP70, SYAP1, SYDE2, SYNE1, SYNJ2BP, SYNRG, TAF8, TANGO2, TAPBP, TATDN3, TBC1D14, TBC1D15, TBC1D17, TBXA2R, TCAIM, TCEA3, TCFL5, TCTA, TENT2, TEP1, TGIF2, TGM2, TGOLN2, TGS1, THEM4, TIGAR, TIMM23, TIMM50, TINCR, TIPE1, TM7SF3, TMC5, TMC7, TMED4, TMEM106A, TMEM119, TMEM120B, TMEM127, TMEM170A, TMEM192, TMEM223, TMEM268, TMEM41A, TMEM41B, TMEM45B, TMEM50B, TMEM91, TMEM97, TMPO, TMPRSS3, TMT1A, TNFSF10, TNK2, TNS4, TOP3A, TOP3B, TOR1AIP2, TOR4A, TOX4, TP53, TPM4, TPMT, TRAF5, TRIM13, TRIM16, TRIM22, TRIM28, TRIM45, TRIM5, TRIM65, TRIM72, TRIOBP, TRMT2B, TRMT9B, TROAP, TRUB2, TSNAX, TSPAN14, TSTD3P, TUBD1, TUBGCP4, TUBGCP5, TXNDC15, UBA1, UBAP1, UBOX5, UBXN2A, UFD1, UGGT1, ULK1, UPF3A, UPRT, UQCC1, USF3, VDR, VEZF1, VHL, VKORC1L1, VMAC, VPS41, VPS53, VSIG1, WDR1, WDR31, WDR37, WDR4, WDR45, WDR90, WDR97, WSB1, XAF1, XIAP, XTBD1, YME1L1, ZBED8L, ZBTB24, ZBTB42, ZC3H7B, ZC3HAV1, ZDHHC20, ZFP30, ZFYVE16, ZKSCAN1, ZMYM1, ZMYM5, ZNF136, ZNF138, ZNF160, ZNF207, ZNF264, ZNF28, ZNF320, ZNF329, ZNF347, ZNF394, ZNF431, ZNF440, ZNF454, ZNF461, ZNF468, ZNF485, ZNF500, ZNF517, ZNF527, ZNF544, ZNF548, ZNF552, ZNF557, ZNF562, ZNF566, ZNF587, ZNF621, ZNF639, ZNF655, ZNF669, ZNF69, ZNF696, ZNF70, ZNF700, ZNF713, ZNF714, ZNF737, ZNF764, ZNF765, ZNF776, ZNF780B, ZNF785, ZNF793, ZNF841, ZNF875, ZNHIT6, ZSWIM1, ZXDC, ZYG11B
Column: 12943_2021_1322_MOESM2_ESM.xlsx-Supplementary_Table_14-Supplementary_Table_14_Difference_of_A-to-I_editing_rate_between_WM_Score-high_and_WM_Score-low_in_TCGA_COAD_READ_cohorts

Genes (105): ADAT1, AGMAT, AMBRA1, ANKRD10, APPL1, ARSL, ATP8B2, BCKDHB, BRCA2, C11orf58, C15orf40, C1GALT1, C9orf85, CCDC120, CDC6, CENPN, CHEK1, CHID1, CHST5, CILK1, CMSS1, CRCP, CXorf38, CYP20A1, DENND6A, DESI1, DHFR, DNAL1, EID2B, EMP2, FAM120AOS, FAM20B, FANCD2, FHDC1, GINS4, GK5, GSTCD, HERC4, HP1BP3, HUNK, IGF2BP3, INPP5B, KCNE3, KIF1B, LYRM2, LYRM7, MAVS, MCUR1, MED18, MMACHC, MPST, MPV17L, MTDH, NBPF1, NDUFV3, NUP43, OPA3, ORAI2, OSGEPL1, PCDHB9, PDPR, PEX13, PFAS, PGAM5, PHAX, PIGO, PIGW, POLA2, PRKCI, PSPH, PTK6, PUM2, QNG1, QRSL1, RAD1, RMND1, RNF141, RPS3A, SAMHD1, SC5D, SFXN2, SLC25A15, SLC25A23, SLC35D4, SLC35F6, SLC3A2, SMIM11, SOX4, SPECC1, SRFBP1, SRP9, STAT2, TAF8, TATDN3, TBXA2R, TCAIM, TMEM41A, TMEM91, TRAF5, TXNDC15, XTBD1, ZBTB24, ZNF562, ZNF621, ZNF737
Column: 12943_2021_1322_MOESM2_ESM.xlsx-Supplementary_Table_15-Supplementary_Table_15_The_Univariate_Cox_regression_analysis_of_A-to-I_editing_rate_and_overall_survival_in_TCGA_COAD_READ_cohorts

Paper: PMC7869236
